Paper: PMC9307778
Source: Rummagene, which extracts columns of genes from supplementary tables. Genes are given as human symbols even where the study used another organism, and not in the table's order.

Column: 41467_2022_31919_MOESM11_ESM.xlsx-SE14_ABC_contacts-Unnamed_10
Caption: likely to interact with SE60 and SE14, respectively (Supplementary Fig. 11 and Supplementary Data **9**)  Supplementary Dataset 9
Genes (109): KIF1B MTOR GPR157 ACOT11 CLIC4 C1orf54 PPP1R12B C1orf21 PEX14 NID1 F3 TGFB2 RHEX LEPROT DDI2 LCK GBP5 PADI2 C1orf116 GBP3 DFFA SPSB1 VPS72 NUAK2 GNB1 MARK1 PIK3CD PLEKHM2 KANK4 DNM3 COL16A1 PEX19 RAP1GAP TACSTD2 ATP8B2 TMEM35B CIART ZMYM1 PYGO2 RBP7 FLG OTUD3 ERRFI1 S100A16 PRKAA2 RAB29 AK5 DNAJC6 RPS27 TARBP1 PLEKHN1 UBIAD1 TMCO4 MAB21L3 POGZ GREM2 VPS13D ABCA4 UBR4 GLUL LIX1L EPHA2 MAP3K6 DNAJC16 CCDC18 TINAGL1 BCAR3 MEX3A IBA57 DUSP10 KCNK2 SKI CASZ1 SLC41A1 PALMD COLGALT2 COL11A1 TRIM67 VANGL2 RCAN3 EFHD2 RUNX3 SGIP1 JUN SH3BP5L GJB3 NBL1 SHE PIAS3 PRUNE1 KAZN SERINC2 IVNS1ABP LRRC7 HMCN1 MAP3K21 PLXNA2 LEPR FNBP1L DHRS3 NMNAT2 SLC25A33 NCSTN CFH FBLIM1 DISP1 EDARADD GPR161 AKR7A2

Column: 41467_2022_31919_MOESM11_ESM.xlsx-SE60_ABC_Contacts-RAE1
Caption: likely to interact with SE60 and SE14, respectively (Supplementary Fig. 11 and Supplementary Data **9**)  Supplementary Dataset 9
Genes (49): TBC1D20 SLC2A4RG CDS2 PMEPA1 VPS16 B4GALT5 PIGT RNF24 SIRPA RALY MRPS26 FERMT1 DDRGK1 PYGB HCK RBCK1 PTPRA SOX12 CST3 DBNDD2 STK35 LRRN4 AP5S1 ITPA RRBP1 TP53TG5 ZCCHC3 SDC4 MMP24OS C20orf96 PCED1A MAVS ADISSP SLC2A10 GPCPD1 NECAB3 CEBPB NRSN2 HELZ2 CDC25B PPDPF TGM2 LAMA5 CENPB KCNS1 LZTS3 FAM110A WFDC2 IDH3B

Column: 41467_2022_31919_MOESM10_ESM.txt--Unnamed_1
Caption: target of SE60 by the CNVeQTL analysis (Supplementary Fig. 9a, b, and Supplementary Data **8**)  Supplementary Dataset 8
Genes (93): MAP3K6 SGIP1 FNBP1L BCAR3 GBP5 LCK GNB1 TGFB2 TMEM35B TACSTD2 KCNB1 AK5 CLIC4 UBIAD1 RAE1 GBP3 NMNAT2 MTOR S100A16 F3 SELL SH2D5 GJB3 PLEKHM2 DNAJC6 CASZ1 EPHA2 S100A9 ZMYM1 EFHD2 FLG KIF1B DFFA SLC41A1 ATP8B2 LEPROT JUN PRKAA2 IVNS1ABP HMCN1 FBLIM1 TINAGL1 EXO5 PLEKHN1 TMCO4 RAP1GAP KCNK2 PIK3CD SKI HTR1D KANK4 KAZN PM20D1 MAB21L3 OTUD3 EDARADD DNM3 UBR4 RAB29 LEPR SLC25A33 KCNS1 PADI2 VPS13D PMEPA1 RCAN3 SERINC2 CCDC18 NBL1 SHE COL16A1 SPSB1 DDI2 C1orf116 PEX14 AKR7A2 RBP7 DNAJC16 NID1 ERRFI1 LGR6 DHRS3 HPCAL4 PLXNA2 CDA ABCA4 ACOT11 PLA2G5 CTSE DUSP10 RHEX GPR157 TRIM67

Column: 41467_2022_31919_MOESM8_ESM.xlsx-CRISPRI_SCREEN_FDR0_1_SE_Down-Unnamed_1
Caption: profound effects on gene expression, we decided to probe each SE once within the 9**6**  Supplementary Dataset 6
Genes (57): MET RNF180 CEMIP2 KANK1 GALC ANKRD36 MTFR1 KLHL22 ABHD17C FOS CYP1B1 NFIL3 ABCC4 ANKRD1 CPA4 BCORL1 GLCCI1 CCDC149 AMOT BBC3 FGF13 PHF21A IDO1 BCAS3 FERMT1 ACSS3 EPHA4 ADAMTS15 BCL11A STK36 ANGPTL2 SLC27A4 ALKBH1 AREG CALCA CA8 ELL2 C1orf21 ERFE COL1A1 BMAL1 LONRF2 GTF2I ARID5B CCR1 P3H3 CCNP ALDH1L2 FOXL2 CSKMT KIAA1958 PTN ADM2 ANXA6 CXCL2 FAM133B AGPAT4

Column: 41467_2022_31919_MOESM8_ESM.xlsx-CRISPRI_SCREEN_FDR0_1_SE_Down-Unnamed_2
Caption: profound effects on gene expression, we decided to probe each SE once within the 9**6**  Supplementary Dataset 6
Genes (60): WDR59 ASNSD1 CHST14 ADAMTS8 PITRM1 DIPK2A CFAP263 NMNAT1 CTSO ANAPC1 EMC9 P2RY2 EPHA4 CSMD1 NDE1 COL27A1 C5orf34 PPARA BACH2 BCORL1 VPS26B FAM13B BMPR1B H1-4 GATD3 AR SACS BLVRB CSRNP1 ERBB4 FN1 TMEM100 CCL20 JAG2 ALDH2 CSRNP3 ADRB2 DCBLD1 PRDM15 HLA-DRA RGS9 MFSD2A HS6ST2 DENND1A UNC50 PTN CFB RSPRY1 CXCL2 CCM2 B3GNT3 FOS CYP1B1 TOLLIP CCDC149 BRF2 SAA1 GXYLT2 PRIMPOL DEGS1

Column: 41467_2022_31919_MOESM8_ESM.xlsx-CRISPRI_SCREEN_FDR0_1_SE_Down-Unnamed_3
Caption: profound effects on gene expression, we decided to probe each SE once within the 9**6**  Supplementary Dataset 6
Genes (50): C6orf120 LTB IL1RN TMEM42 ARHGAP26 IDO1 PAQR8 NOTCH3 LDB1 KCNK1 PPP2R1B MTHFD2L ANK2 ZNF264 FHOD1 H1-3 TMEM160 FBXO32 FOS FERMT1 ZSWIM1 CSKMT FBXO30 AGO4 GALNT17 ATAD3B CFB PPP1R3B ZXDC RASGEF1B TEFM ADAMTS8 CCDC77 CCL20 CCDC142 DENND1B IQANK1 TRIM29 LEMD1 MTERF1 PARM1 IFNL1 GDA FAM13B SAA2 CEP135 ALMS1 FN1 HUNK ACBD5

Column: 41467_2022_31919_MOESM8_ESM.xlsx-CRISPRI_SCREEN_FDR0_1_SE_Down-Unnamed_4
Caption: profound effects on gene expression, we decided to probe each SE once within the 9**6**  Supplementary Dataset 6
Genes (39): FRAS1 ATXN2L MCOLN3 ITGA2 PLAG1 MMP10 PPT2 SLC36A4 GDF15 CHMP4A FLG MSANTD3 SPATC1L KIAA1586 GDPD1 PLAT AKT1S1 CXCL6 TNF AIRIM TMEM254 GJB3 RASD1 CXCL2 CCDC181 FOS NINJ1 ZMIZ1 KBTBD4 PRKCH FZR1 POMT1 ANKRD13B BACH2 ARID3A XTBD1 AP5Z1 TIAM2 ALDH3B2

Column: 41467_2022_31919_MOESM8_ESM.xlsx-CRISPRI_SCREEN_FDR0_1_SE_Down-Unnamed_5
Caption: profound effects on gene expression, we decided to probe each SE once within the 9**6**  Supplementary Dataset 6
Genes (32): IPMK CXCL6 KIZ B3GNT7 CARD10 RND2 ZNF525 CYP1B1 MYD88 GBE1 SERPINB7 CSRNP1 GPAT3 SORCS2 PSTK KLHL17 CCNF XRCC3 NFKBIZ AREG KLHL21 IFFO2 WNT7B LHFPL6 PLCG1 BBC3 TTI2 LTB FN1 BCOR NFATC4 PTPDC1

Column: 41467_2022_31919_MOESM8_ESM.xlsx-CRISPRI_SCREEN_FDR0_1_SE_Down-Unnamed_6
Caption: profound effects on gene expression, we decided to probe each SE once within the 9**6**  Supplementary Dataset 6
Genes (28): MAML3 CYP1A1 TMEM185B OPA3 RBM43 KLF16 ALDH1L2 KSR1 SAA2 ITGA2 SLC10A3 MMP7 AIRIM BCL6 CXCL8 ATF3 NPAS3 BIRC3 IL4I1 IGFBP5 GCNT3 SLC40A1 MOCOS DIS3L LTB SAA1 LCN2 USP44

Column: 41467_2022_31919_MOESM8_ESM.xlsx-CRISPRI_SCREEN_FDR0_1_SE_Down-Unnamed_7
Caption: profound effects on gene expression, we decided to probe each SE once within the 9**6**  Supplementary Dataset 6
Genes (25): PAPOLG SAA2 AMMECR1L NAGA CFB CCDC137 NFIL3 RASD1 KLRG2 SERPINB8 THAP3 ZNF76 CASP10 ITGA2 CYP1B1 EYA4 SCPEP1 DNAJC14 BCORL1 NEDD9 CLK1 OTULINL SLC40A1 VIT PDZK1IP1

Column: 41467_2022_31919_MOESM8_ESM.xlsx-CRISPRI_SCREEN_FDR0_1_SE_Down-Unnamed_8
Caption: profound effects on gene expression, we decided to probe each SE once within the 9**6**  Supplementary Dataset 6
Genes (22): SAA1 CSRNP1 FOS EXOG TNF CCL20 PDE12 KCTD12 TSPAN5 GDF15 CLK1 PDZK1IP1 CPA4 QTRT1 LYSMD3 BOC PHF21A ANGEL2 RFX3 PTHLH SOX13 MICB

Column: 41467_2022_31919_MOESM8_ESM.xlsx-CRISPRI_SCREEN_FDR0_1_SE_Down-Unnamed_9
Caption: profound effects on gene expression, we decided to probe each SE once within the 9**6**  Supplementary Dataset 6
Genes (17): SLC35A1 MPV17L2 RASD1 ATAD3B SAA2 CXCL10 C1orf21 PTHLH TOM1 GDF15 PADI2 FABP5 CSKMT OTULINL PDLIM2 SAMD12 CREBL2

Column: 41467_2022_31919_MOESM8_ESM.xlsx-CRISPRI_SCREEN_FDR0_1_SE_Down-Unnamed_10
Caption: profound effects on gene expression, we decided to probe each SE once within the 9**6**  Supplementary Dataset 6
Genes (17): UBXN2B FLG FAM193B CXCL2 RARRES2 SHCBP1 CBFA2T2 PMEPA1 GNE ATXN1 RASGEF1B CYP1A1 CXCL11 SH3PXD2B ZDHHC17 PAQR8 RHOBTB2

Column: 41467_2022_31919_MOESM8_ESM.xlsx-CRISPRI_SCREEN_FDR0_1_SE_Down-Unnamed_11
Caption: profound effects on gene expression, we decided to probe each SE once within the 9**6**  Supplementary Dataset 6
Genes (15): AFG2B SLC16A9 ZNF550 CFB ATXN2L HAUS2 JADE2 ZNF195 SAA1 GPAT3 CYP1B1 POLR3B ZNF48 ZNF654 CXCL6

Column: 41467_2022_31919_MOESM8_ESM.xlsx-CRISPRI_SCREEN_FDR0_1_SE_Down-Unnamed_12
Caption: profound effects on gene expression, we decided to probe each SE once within the 9**6**  Supplementary Dataset 6
Genes (15): COMMD10 DNAJC25 HJURP SLC15A3 SLC16A9 ERFE VNN2 H1-3 TMEM100 AUNIP KLF4 PTHLH ZNF668 CXCL8 ZSCAN18

Column: 41467_2022_31919_MOESM8_ESM.xlsx-CRISPRI_SCREEN_FDR0_1_SE_Down-Unnamed_13
Caption: profound effects on gene expression, we decided to probe each SE once within the 9**6**  Supplementary Dataset 6
Genes (10): ZMIZ1 SLCO4A1 LIN9 EDN1 HUS1 KLHL24 DOCK4 TNF BAG3 CP

Column: 41467_2022_31919_MOESM8_ESM.xlsx-CRISPRI_SCREEN_FDR0_1_SE_Down-Unnamed_14
Caption: profound effects on gene expression, we decided to probe each SE once within the 9**6**  Supplementary Dataset 6
Genes (11): BAIAP2 ZYX CSRNP1 TCIM WDR25 MIER2 EEIG1 EGR1 GDF15 NBEAL2 KBTBD4

Column: 41467_2022_31919_MOESM8_ESM.xlsx-CRISPRI_SCREEN_FDR0_1_SE_Down-Unnamed_15
Caption: profound effects on gene expression, we decided to probe each SE once within the 9**6**  Supplementary Dataset 6
Genes (7): FURIN PHF21A KLHL21 FOS GFRA1 BGN CTHRC1

Column: 41467_2022_31919_MOESM8_ESM.xlsx-CRISPRI_SCREEN_FDR0_1_SE_Down-Unnamed_16
Caption: profound effects on gene expression, we decided to probe each SE once within the 9**6**  Supplementary Dataset 6
Genes (7): CUL7 BMPR1A GDF15 KSR1 RAPGEF5 G2E3 HLA-DRA

Column: 41467_2022_31919_MOESM8_ESM.xlsx-CRISPRI_SCREEN_FDR0_1_SE_Down-Unnamed_17
Caption: profound effects on gene expression, we decided to probe each SE once within the 9**6**  Supplementary Dataset 6
Genes (6): CXCL2 GATD3 SAA1 MPDU1 BRD1 IFNL1

Column: 41467_2022_31919_MOESM8_ESM.xlsx-CRISPRI_SCREEN_FDR0_1_SE_Down-Unnamed_18
Caption: profound effects on gene expression, we decided to probe each SE once within the 9**6**  Supplementary Dataset 6
Genes (7): SH3PXD2B NR2C2AP CXCL6 IL4I1 DIPK2A DRC10 GLIPR1

Column: 41467_2022_31919_MOESM8_ESM.xlsx-CRISPRI_SCREEN_FDR0_1_SE_Down-Unnamed_19
Caption: profound effects on gene expression, we decided to probe each SE once within the 9**6**  Supplementary Dataset 6
Genes (6): IQSEC1 OTULINL LCN2 GSTCD CXCL8 CABLES1

Column: 41467_2022_31919_MOESM8_ESM.xlsx-CRISPRI_SCREEN_FDR0_1_SE_Down-Unnamed_20
Caption: profound effects on gene expression, we decided to probe each SE once within the 9**6**  Supplementary Dataset 6
Genes (6): HMGN5 PTBP2 SUPT20H CCNF DBP ITPR3

Column: 41467_2022_31919_MOESM8_ESM.xlsx-CRISPRI_SCREEN_FDR0_1_SE_Down-Unnamed_21
Caption: profound effects on gene expression, we decided to probe each SE once within the 9**6**  Supplementary Dataset 6
Genes (8): KCNK5 USP44 NUDT14 MEGF9 RELT EGR1 JADE2 POLR1G

Column: 41467_2022_31919_MOESM8_ESM.xlsx-CRISPRI_SCREEN_FDR0_1_SE_Down-Unnamed_22
Caption: profound effects on gene expression, we decided to probe each SE once within the 9**6**  Supplementary Dataset 6
Genes (7): WDTC1 KLHL21 MGAT3 LATS2 PAXIP1 CENPT FBLIM1

Column: 41467_2022_31919_MOESM8_ESM.xlsx-CRISPRI_SCREEN_FDR0_1_SE_Down-Unnamed_23
Caption: profound effects on gene expression, we decided to probe each SE once within the 9**6**  Supplementary Dataset 6
Genes (8): CHD1 MND1 PHF23 LCN2 SEMA4C LGALS14 FBXO32 ZC3H12C

Column: 41467_2022_31919_MOESM8_ESM.xlsx-CRISPRI_SCREEN_FDR0_1_SE_Down-Unnamed_24
Caption: profound effects on gene expression, we decided to probe each SE once within the 9**6**  Supplementary Dataset 6
Genes (7): LY6K PDZK1IP1 NFKBIZ CHRDL1 USP38 GDF15 ZGRF1

Column: 41467_2022_31919_MOESM8_ESM.xlsx-CRISPRI_SCREEN_FDR0_1_SE_Down-Unnamed_25
Caption: profound effects on gene expression, we decided to probe each SE once within the 9**6**  Supplementary Dataset 6
Genes (7): GDPD1 ZNF282 ZMYM3 PLK3 MAP3K4 NID2 CHST11

Column: 41467_2022_31919_MOESM8_ESM.xlsx-CRISPRI_SCREEN_FDR0_1_SE_Down-Unnamed_26
Caption: profound effects on gene expression, we decided to probe each SE once within the 9**6**  Supplementary Dataset 6
Genes (5): NPNT CRISPLD2 GUCY1B1 RAC2 ZNF280C

Column: 41467_2022_31919_MOESM8_ESM.xlsx-CRISPRI_SCREEN_FDR0_1_SE_Down-Unnamed_27
Caption: profound effects on gene expression, we decided to probe each SE once within the 9**6**  Supplementary Dataset 6
Genes (5): RASD1 CYB561D1 HSPA2 PAQR8 NRG1

Column: 41467_2022_31919_MOESM8_ESM.xlsx-CRISPRI_SCREEN_FDR0_1_SE_Down-Unnamed_28
Caption: profound effects on gene expression, we decided to probe each SE once within the 9**6**  Supplementary Dataset 6
Genes (5): SAA2 PDZK1IP1 CYP1A1 NUP98 LEMD1

Column: 41467_2022_31919_MOESM8_ESM.xlsx-CRISPRI_SCREEN_FDR0_1_SE_Down-Unnamed_29
Caption: profound effects on gene expression, we decided to probe each SE once within the 9**6**  Supplementary Dataset 6
Genes (6): SLC16A9 OTULINL SCAND1 CYP1B1 PIK3CD MATN2

Column: 41467_2022_31919_MOESM8_ESM.xlsx-CRISPRI_SCREEN_FDR0_1_SE_Down-Unnamed_30
Caption: profound effects on gene expression, we decided to probe each SE once within the 9**6**  Supplementary Dataset 6
Genes (6): DDX51 SLC40A1 SF3A2 PMEPA1 MED12L PLD1

Column: 41467_2022_31919_MOESM8_ESM.xlsx-CRISPRI_SCREEN_FDR0_1_SE_Down-Unnamed_31
Caption: profound effects on gene expression, we decided to probe each SE once within the 9**6**  Supplementary Dataset 6
Genes (5): PTPDC1 DGCR8 STEAP2 MUC1 POLR3H

Column: 41467_2022_31919_MOESM8_ESM.xlsx-CRISPRI_SCREEN_FDR0_1_SE_Down-Unnamed_32
Caption: profound effects on gene expression, we decided to probe each SE once within the 9**6**  Supplementary Dataset 6
Genes (5): RABGGTB MYCL DHX37 TFE3 RASGEF1B

Column: 41467_2022_31919_MOESM8_ESM.xlsx-CRISPRI_SCREEN_FDR0_1_SE_Down-Unnamed_33
Caption: profound effects on gene expression, we decided to probe each SE once within the 9**6**  Supplementary Dataset 6
Genes (5): TNF RBM4B RBM45 NFKBIZ DLX1

Column: 41467_2022_31919_MOESM8_ESM.xlsx-CRISPRI_SCREEN_FDR0_1_SE_Down-Unnamed_34
Caption: profound effects on gene expression, we decided to probe each SE once within the 9**6**  Supplementary Dataset 6
Genes (6): STON2 TTBK2 DSC3 RPUSD4 RGS3 OXLD1

Column: 41467_2022_31919_MOESM8_ESM.xlsx-CRISPRI_SCREEN_FDR0_1_SE_Down-Unnamed_35
Caption: profound effects on gene expression, we decided to probe each SE once within the 9**6**  Supplementary Dataset 6
Genes (6): RORA TEFM VNN2 PIK3CD SGCB DUSP7

Column: 41467_2022_31919_MOESM8_ESM.xlsx-CRISPRI_SCREEN_FDR0_1_SE_Down-Unnamed_36
Caption: profound effects on gene expression, we decided to probe each SE once within the 9**6**  Supplementary Dataset 6
Genes (5): PLIN5 RSAD1 WNT7B ECI2 SLC25A38

Column: 41467_2022_31919_MOESM8_ESM.xlsx-CRISPRI_SCREEN_FDR0_1_SE_Down-Unnamed_37
Caption: profound effects on gene expression, we decided to probe each SE once within the 9**6**  Supplementary Dataset 6
Genes (5): YIF1B PNRC1 STARD5 SAA1 ELFN2

Column: 41467_2022_31919_MOESM8_ESM.xlsx-CRISPRI_SCREEN_FDR0_1_SE_Down-Unnamed_38
Caption: profound effects on gene expression, we decided to probe each SE once within the 9**6**  Supplementary Dataset 6
Genes (5): TAF3 ZBTB1 SAA2 POC1B EPB41L5

Column: 41467_2022_31919_MOESM8_ESM.xlsx-CRISPRI_SCREEN_FDR0_1_SE_Down-Unnamed_39
Caption: profound effects on gene expression, we decided to probe each SE once within the 9**6**  Supplementary Dataset 6
Genes (5): PTN ZDHHC20 EPHA4 SACS TEX10

Column: 41467_2022_31919_MOESM8_ESM.xlsx-CRISPRI_SCREEN_FDR0_1_SE_Down-Unnamed_41
Caption: profound effects on gene expression, we decided to probe each SE once within the 9**6**  Supplementary Dataset 6
Genes (5): RASD1 FAM13B SLCO4A1 TOE1 ZNF684

Column: 41467_2022_31919_MOESM8_ESM.xlsx-SCREEN_FDR0_1_Upregulated_Genes-Unnamed_1
Caption: profound effects on gene expression, we decided to probe each SE once within the 9**6**  Supplementary Dataset 6
Genes (44): EGR3 FRY SARDH CELSR3 CCL5 IRAK3 ZNF350 DYRK3 AREG H2AC4 CCK COXFA4L3 PDZK1IP1 MTRR CCL20 VSTM1 DUSP1 KRT5 PBX2 TTYH2 IFNL1 CFB SERINC5 OSGIN1 SLC26A7 C12orf76 LXN ABHD4 DOC2B CTSE PTPDC1 RGS5 ADRB2 MSANTD2 CRAT FOXF2 AMN IL6 CXCL2 AKTIP CEP170 ALDH1A3 PAPSS2 LMTK2

Column: 41467_2022_31919_MOESM8_ESM.xlsx-SCREEN_FDR0_1_Upregulated_Genes-Unnamed_2
Caption: profound effects on gene expression, we decided to probe each SE once within the 9**6**  Supplementary Dataset 6
Genes (43): MYL5 PDZK1IP1 ADSS1 ALDH1A3 TMEM100 CCL20 BLOC1S3 ESYT3 MUC1 SMG6 CXCL2 CDPF1 FZD7 GSTM4 SLC22A15 BTN3A1 SPATA20 ARHGEF4 ZNF77 EGR3 MAPT ZNF436 PCDH9 ADPRH COPZ2 NPAS2 CXCL6 ZNF112 LIPC LXN COMMD10 CD69 FOS CA8 ZNF627 CYP1A1 SOX3 QNG1 NPAS3 EDEM2 AGR2 TRPV1 HMGN4

Column: 41467_2022_31919_MOESM8_ESM.xlsx-SCREEN_FDR0_1_Upregulated_Genes-Unnamed_3
Caption: profound effects on gene expression, we decided to probe each SE once within the 9**6**  Supplementary Dataset 6
Genes (25): PTN CYP1A1 GDPD1 NDRG2 FGFR3 CCL20 PAQR8 MUC1 CD83 VSTM1 IFNL1 SPZ1 TRDMT1 FCHSD1 C6orf136 CDKL3 CFAP119 LMO1 ITGA1 AREG GOLGA8A MTLN PDK3 BLACAT1 RASD1

Column: 41467_2022_31919_MOESM8_ESM.xlsx-SCREEN_FDR0_1_Upregulated_Genes-Unnamed_4
Caption: profound effects on gene expression, we decided to probe each SE once within the 9**6**  Supplementary Dataset 6
Genes (21): CXCL11 NOX4 PTCH1 REP15 CFB PTPDC1 ACTC1 CCDC82 ETFBKMT SOX3 H3C7 CAMK2D PDZK1IP1 RASSF9 RASD1 CCHCR1 GPR87 ACOT13 IFNL1 ARHGEF28 INHBE

Column: 41467_2022_31919_MOESM8_ESM.xlsx-SCREEN_FDR0_1_Upregulated_Genes-Unnamed_5
Caption: profound effects on gene expression, we decided to probe each SE once within the 9**6**  Supplementary Dataset 6
Genes (19): FBF1 TPM2 FBXL3 CCR1 SOX6 RASD1 SDHAF3 HACE1 METTL25 BCL6 ARID3A CXCL6 ADM IFI16 SLC40A1 PRLR DNHD1 CXCL2 CFB

Column: 41467_2022_31919_MOESM8_ESM.xlsx-SCREEN_FDR0_1_Upregulated_Genes-Unnamed_6
Caption: profound effects on gene expression, we decided to probe each SE once within the 9**6**  Supplementary Dataset 6
Genes (13): HCST RASGEF1B IFNL1 EGR3 CXCL3 KCNIP1 TCIM DMBX1 ETV7 BPGM CFB ATG10 RP1

Column: 41467_2022_31919_MOESM8_ESM.xlsx-SCREEN_FDR0_1_Upregulated_Genes-Unnamed_7
Caption: profound effects on gene expression, we decided to probe each SE once within the 9**6**  Supplementary Dataset 6
Genes (13): ITGB2 C1RL ZNF44 GLB1L ARRDC4 CXCL6 DISC1 MMP7 APOL1 FAM228B H2BC12 TCIM CXCL8

Column: 41467_2022_31919_MOESM8_ESM.xlsx-SCREEN_FDR0_1_Upregulated_Genes-Unnamed_8
Caption: profound effects on gene expression, we decided to probe each SE once within the 9**6**  Supplementary Dataset 6
Genes (11): BTN2A1 HMGN5 CYP1A1 IL7R CABLES2 GPR155 DUSP1 NUPR1 GNE BMPR1B EDN1

Column: 41467_2022_31919_MOESM8_ESM.xlsx-SCREEN_FDR0_1_Upregulated_Genes-Unnamed_9
Caption: profound effects on gene expression, we decided to probe each SE once within the 9**6**  Supplementary Dataset 6
Genes (14): NMNAT3 ANKRD1 HOXA4 ENGASE GLI2 INPP5F CCDC71L BPGM EREG INAVA PROS1 PDZK1IP1 GPR137B CCK

Column: 41467_2022_31919_MOESM8_ESM.xlsx-SCREEN_FDR0_1_Upregulated_Genes-Unnamed_10
Caption: profound effects on gene expression, we decided to probe each SE once within the 9**6**  Supplementary Dataset 6
Genes (12): RHBDL2 CCL20 FLG RASD1 GPR155 NUPR1 ANKRD26 C1RL PAQR8 KIAA1958 FGF2 MAFA

Column: 41467_2022_31919_MOESM8_ESM.xlsx-SCREEN_FDR0_1_Upregulated_Genes-Unnamed_11
Caption: profound effects on gene expression, we decided to probe each SE once within the 9**6**  Supplementary Dataset 6
Genes (11): DRC11 GAL COL7A1 SAA1 RAP1GAP2 FOS RASD1 HDX CASP10 CFB PI4K2B

Column: 41467_2022_31919_MOESM8_ESM.xlsx-SCREEN_FDR0_1_Upregulated_Genes-Unnamed_12
Caption: profound effects on gene expression, we decided to probe each SE once within the 9**6**  Supplementary Dataset 6
Genes (12): ITGB2 CASTOR1 HBEGF STK10 RASGEF1B APOL2 CITED2 ILDR1 SAMD11 SAA2 EDN1 GLYCTK

Column: 41467_2022_31919_MOESM8_ESM.xlsx-SCREEN_FDR0_1_Upregulated_Genes-Unnamed_13
Caption: profound effects on gene expression, we decided to probe each SE once within the 9**6**  Supplementary Dataset 6
Genes (11): CBFA2T2 CLDND1 TAF5 KRCC1 AREG GOLGA8A MEGF9 IFNL1 KLHL27 TCIM EPPK1

Column: 41467_2022_31919_MOESM8_ESM.xlsx-SCREEN_FDR0_1_Upregulated_Genes-Unnamed_14
Caption: profound effects on gene expression, we decided to probe each SE once within the 9**6**  Supplementary Dataset 6
Genes (10): H3-3A ARHGEF10L LTB CCR1 IL7R IRAK2 CSRNP1 FDX2 MIPOL1 ZNF107

Column: 41467_2022_31919_MOESM8_ESM.xlsx-SCREEN_FDR0_1_Upregulated_Genes-Unnamed_15
Caption: profound effects on gene expression, we decided to probe each SE once within the 9**6**  Supplementary Dataset 6
Genes (9): BCL6 CFB CXCL11 MAGI3 FOS KCNJ15 ITGA2 NFAT5 IPPK

Column: 41467_2022_31919_MOESM8_ESM.xlsx-SCREEN_FDR0_1_Upregulated_Genes-Unnamed_16
Caption: profound effects on gene expression, we decided to probe each SE once within the 9**6**  Supplementary Dataset 6
Genes (8): CXCL2 BRWD3 NIPA1 ITGB6 CGN KIF27 NUPR1 GADD45G

Column: 41467_2022_31919_MOESM8_ESM.xlsx-SCREEN_FDR0_1_Upregulated_Genes-Unnamed_17
Caption: profound effects on gene expression, we decided to probe each SE once within the 9**6**  Supplementary Dataset 6
Genes (7): C14orf93 PLK3 KCNG3 KLF4 DDIT3 IFNL1 PADI2

Column: 41467_2022_31919_MOESM8_ESM.xlsx-SCREEN_FDR0_1_Upregulated_Genes-Unnamed_18
Caption: profound effects on gene expression, we decided to probe each SE once within the 9**6**  Supplementary Dataset 6
Genes (8): LPAR2 CXCL2 PRKG1 RBM34 CAMK2N1 DEF8 PABPC1L IKZF3

Column: 41467_2022_31919_MOESM8_ESM.xlsx-SCREEN_FDR0_1_Upregulated_Genes-Unnamed_19
Caption: profound effects on gene expression, we decided to probe each SE once within the 9**6**  Supplementary Dataset 6
Genes (9): MINK1 REL PTPRD PILRB NEXN IL6R CBX7 DEUP1 CYBRD1

Column: 41467_2022_31919_MOESM8_ESM.xlsx-SCREEN_FDR0_1_Upregulated_Genes-Unnamed_20
Caption: profound effects on gene expression, we decided to probe each SE once within the 9**6**  Supplementary Dataset 6
Genes (9): POM121 EGR3 NFIL3 RAPH1 ITGA2 NFATC2 DHRS4L2 DHRS3 SAA1

Column: 41467_2022_31919_MOESM8_ESM.xlsx-SCREEN_FDR0_1_Upregulated_Genes-Unnamed_21
Caption: profound effects on gene expression, we decided to probe each SE once within the 9**6**  Supplementary Dataset 6
Genes (7): SAA2 NFKBIZ DHRS7B EGR3 PAQR8 ESRRG RSPH3

Column: 41467_2022_31919_MOESM8_ESM.xlsx-SCREEN_FDR0_1_Upregulated_Genes-Unnamed_22
Caption: profound effects on gene expression, we decided to probe each SE once within the 9**6**  Supplementary Dataset 6
Genes (7): FAM131A EHHADH SAMD15 EREG PLD1 SEMA5A PTX3

Column: 41467_2022_31919_MOESM8_ESM.xlsx-SCREEN_FDR0_1_Upregulated_Genes-Unnamed_23
Caption: profound effects on gene expression, we decided to probe each SE once within the 9**6**  Supplementary Dataset 6
Genes (8): TOM1L1 FBXL12 PARVB FBXO32 PPFIBP2 FAM131A REL SIRT5

Column: 41467_2022_31919_MOESM8_ESM.xlsx-SCREEN_FDR0_1_Upregulated_Genes-Unnamed_24
Caption: profound effects on gene expression, we decided to probe each SE once within the 9**6**  Supplementary Dataset 6
Genes (9): SLC24A1 RASD1 RNF152 PLAT FAM229B FBXO32 USP44 RSKR FILIP1L

Column: 41467_2022_31919_MOESM8_ESM.xlsx-SCREEN_FDR0_1_Upregulated_Genes-Unnamed_25
Caption: profound effects on gene expression, we decided to probe each SE once within the 9**6**  Supplementary Dataset 6
Genes (9): PTBP2 RNF25 RASGEF1B SLC10A7 TNFSF14 GALNT18 FZD7 FOS ZNF280C

Column: 41467_2022_31919_MOESM8_ESM.xlsx-SCREEN_FDR0_1_Upregulated_Genes-Unnamed_26
Caption: profound effects on gene expression, we decided to probe each SE once within the 9**6**  Supplementary Dataset 6
Genes (9): GATD3 STK11IP SMOX SLC10A7 GAB1 RFX3 ZNF526 TOMM40L GDPD1

Column: 41467_2022_31919_MOESM8_ESM.xlsx-SCREEN_FDR0_1_Upregulated_Genes-Unnamed_27
Caption: profound effects on gene expression, we decided to probe each SE once within the 9**6**  Supplementary Dataset 6
Genes (7): RIC1 TEPSIN XYLB GNPTG GUCY1B1 ZNF34 GNE

Column: 41467_2022_31919_MOESM8_ESM.xlsx-SCREEN_FDR0_1_Upregulated_Genes-Unnamed_28
Caption: profound effects on gene expression, we decided to probe each SE once within the 9**6**  Supplementary Dataset 6
Genes (5): UNC5B TICRR HDAC11 HMGN5 ZNF837

Column: 41467_2022_31919_MOESM8_ESM.xlsx-SCREEN_FDR0_1_Upregulated_Genes-Unnamed_29
Caption: profound effects on gene expression, we decided to probe each SE once within the 9**6**  Supplementary Dataset 6
Genes (5): HLA-DRA IFITM1 ZC3H12A SAMD12 TMEM198

Column: 41467_2022_31919_MOESM8_ESM.xlsx-SCREEN_FDR0_1_Upregulated_Genes-Unnamed_30
Caption: profound effects on gene expression, we decided to probe each SE once within the 9**6**  Supplementary Dataset 6
Genes (6): SLC17A5 HSH2D IMMP2L ZFP36 TRIM67 HORMAD1

Column: 41467_2022_31919_MOESM8_ESM.xlsx-SCREEN_FDR0_1_Upregulated_Genes-Unnamed_31
Caption: profound effects on gene expression, we decided to probe each SE once within the 9**6**  Supplementary Dataset 6
Genes (5): ZNF467 JHY ICAM5 LHFPL6 SLC28A3

Column: 41467_2022_31919_MOESM8_ESM.xlsx-SCREEN_FDR0_1_Upregulated_Genes-Unnamed_33
Caption: profound effects on gene expression, we decided to probe each SE once within the 9**6**  Supplementary Dataset 6
Genes (5): KRCC1 ZNF142 MED12L IRAK1BP1 SYT1

Column: 41467_2022_31919_MOESM8_ESM.xlsx-SCREEN_FDR0_1_Upregulated_Genes-Unnamed_34
Caption: profound effects on gene expression, we decided to probe each SE once within the 9**6**  Supplementary Dataset 6
Genes (5): JKAMP LTB ZNF407 MYCL TCIM
